Source: Rummagene, which extracts columns of genes from supplementary tables. Genes are given as human symbols even where the study used another organism, and not in the table's order.

Genes (2017): MBD2 STT3B CAND2 HNRNPF GET3 AHNAK ALYREF TXNRD1 PES1 TAF6L YTHDF2 PFKM MYO9B GRSF1 DMAP1 SCAF8 HMBOX1 SMAD4 TRIM37 NRM UBXN7 ADD3 FKBP3 RAB5B BOP1 PDIA4 MYO6 DIPK2A KMT2A RPS20 SLTM TMEM126A KDM1A HMGB2 PEAK1 RPRD1A SRRM1 LSM14A RMDN3 SAE1 PDIA6 NDUFS1 H2AX CDC42BPA CDK5RAP3 NCKIPSD COPG2 TOR1AIP1 EPB41L2 CAVIN1 CORO1B PSMC3 FGD4 RPL29 DDX51 ARPC2 NOP58 UQCRC2 MRPS23 STRAP EIF4G1 KIF23 PPP1R9A DYRK1A SCAF11 ARHGAP11A ELOC KRT10 MPRIP TECR AGO3 SACK1D SF3A3 PPHLN1 KMT2B NANS GPHRB SP100 FLOT2 CENPV TUBB4B TMEM205 GNB1 PSMA5 RTCA CLGN LONP1 COX6C TUBGCP3 SF1 GLIPR2 LMAN1 TPRN KPNA4 MRPS28 MDH2 DCTN1 RNH1 ELOA SNRPC CDCA5 UTP4 RARS1 DDX39B XRN2 RBM39 USP10 CCAR2 SMC4 OXCT1 RPS27L ALDH3A2 MYL6B PPAN SLC35B2 EFHD1 NUP153 PFDN5 ABHD12 KDELR2 CD2AP MKI67 SMPD4 MOV10 MRPS18C PRKACA ACACA LMAN2 MAGT1 LAMTOR2 BARD1 CORO2B CPNE3 GSR TRRAP PABPC1 MTHFD1L SEC24B AKAP17A DNAJB6 SMC2 PLEKHA5 TTLL12 PSMD3 CSTF3 SNRPD1 CASK SLIRP RBM8A ZNF318 SETD1A TIMM50 COPB2 GNB3 BASP1 RPS7 YWHAE PGAM5 HOXC6 NT5DC2 PPP3CA TLCD3A USO1 TIMM44 RACK1 GHITM SLC25A24 PSMB2 ANLN SEC61A2 GPI TARS1 CIAO2B ARPC4 CDCA8 TES IST1 OSBPL10 PCMT1 DCAF7 METTL17 TRA2B MRPS9 SHMT2 CYFIP1 EEF1B2 CHTF18 UPF1 RPL31 CNBP KRT8 PARN IPO4 DHX37 PALM2AKAP2 GTF3C3 PDZD11 MRPL3 WEE1 SAFB POGZ PYGL TMEM33 ITPKA UTP15 BUB3 ENO1 LMF2 RPUSD4 PARP1 EBNA1BP2 SF3B3 SUB1 SMU1 LUZP1 UBA2 EIF4H PRDX2 SAMHD1 GOLGA2 RBMX HBD KHSRP GNA11 VIRMA SLC25A1 ATP12A PTRH2 RPL10A MTCL1 DNAJC7 C1QBP NUP88 SLC25A3 NUP54 ACSL4 PPFIBP2 WDR5 UBR5 OGT MAP4K4 LTV1 DNAJC11 USP7 RTCB MYBBP1A HCFC1 ERBIN RAD50 ETFA PLS1 CC2D1A ARGLU1 MRPL17 SNRPA UBXN1 LTA4H SRRT NTPCR SEPTIN2 NAP1L4 ANAPC5 DCAKD COASY ELP1 ABRAXAS2 DCTN3 TELO2 PRMT5 LIG3 NEXN AP1M1 S100A11 SSBP1 TBC1D10B LETM1 SVIL SIPA1L3 SND1 SNRPE SYNCRIP PNO1 PDCD11 CHCHD6 OAT ABCD3 TNPO3 AFAP1L1 KIF11 P4HB NXF1 ALDH7A1 PSMB3 RPS15A HSP90B1 CEP55 RBM4B WDR26 FECH PRR11 PHF8 SURF6 DLG5 TRIM25 COPA RBBP7 SNX9 P4HA2 NUP85 WDR18 MCM3 NME2 EIF2S2 NDUFA12 NIFK ANXA5 TCP1 UPF3B SNTB2 NCAPG COX5A RPL27 DCXR ILF3 SAMM50 GPX4 RPS9 ARMH3 RAF1 DDX47 CCT5 GTSE1 MOGS MRPS26 RIC8A CAND1 EML4 TMEM97 RAB10 BCLAF1 MRPL36 RPL30 CCT3 CDC42 VPS18 SNRPB2 ERH SENP3 IK SRP9 C2CD5 URB1 TUBGCP2 ZNF146 TMX3 NSUN2 NUDT21 ZKSCAN8 EXOSC2 FGF2 ARCN1 DDX5 MYO5B RPN2 PCYOX1 CIT XIRP1 ARL3 RAB1A RPL18 ACAT2 AP2M1 GTPBP1 CAPZB DDX42 RPL4 GNAS COQ8A WDR12 MAPRE1 RPS5 RAD23B C19orf47 CFL2 APPL1 VPS26A GSN STRBP ATP5F1B NOMO2 EIF3G PAWR SEH1L AKAP13 RPL13A ATP5PO TOE1 AHCTF1 YWHAZ NME1 AIFM1 SLFN11 KIF5B OSBPL8 APPL2 TMTC3 HNRNPLL AARS2 ST13 MON2 FKBP4 FLNB MCAT MRPL24 TWF1 API5 DIAPH1 GADD45GIP1 RPSA TOMM40 SERPINH1 EXOC1 RALY GTF2I RBFA SLC25A10 TKT TOMM7 VARS1 RTRAF CUL9 DHX15 PSMD10 ARF6 ALDOA ARHGEF2 INCENP IRF2BP2 PPP2R1A DNAJA1 YTHDC2 JCAD PSMD12 CDK9 EIF5A VDAC2 NDUFS3 APC RNF41 SEC24C TNPO1 PLRG1 SYNPO ANXA1 PTCD3 IPO7 HNRNPH1 SNRNP70 MYO5C EWSR1 FLNA DYNLRB1 MRPL16 INTS5 RPL35 DNAJC13 RPL14 RFC3 PARD3 COMMD4 SRRM2 IRAK1 EXOSC10 ARPC5 PARP14 HSD17B10 COXFA4 LMO7 AP3M1 H1-0 NDUFB10 CYCS GRWD1 TOP2B CLIC4 FLII EDIL3 DSP MRPS5 SNW1 MBD3 NUP160 ANKRD17 RAB5C LARP4B PSMB1 CAMSAP3 RCN1 SMS TUBB6 EIF3L NARS1 SFPQ RPS27A INPP5K SET VAPA AQR ACLY PSMC4 SDCBP RSL1D1 MRM3 UBE2L3 PPP6R3 RPL21 RAP2C ATM MLH1 SMCHD1 RAB11FIP1 RPL8 AFDN NCBP1 PKP4 MIF PRPF6 NUP133 UGGT1 NDUFV2 OPTN RPL27A TP53 KRT16 RAD23A MRPS31 MELK FASN CUL7 PLOD1 CCT8 BRIX1 CDIPT MSN NKRF PARK7 TAF15 PSMD13 PRRC2B UTP14A ARHGEF11 CNOT9 ZNF512B DDX49 SMC6 EMG1 SRP54 COMTD1 EIF3D MSI1 EXOC2 PDIA5 RALA TCF25 DICER1 RPS12 HADH PMS2 DNM2 EPB41L3 GRB2 RPL11 WNK1 SSB KIF22 ACAT1 TCEA1 TCF20 PEX5 POLR2A LRRC47 TM9SF3 PRRC2A HP1BP3 VPS45 CBX3 PLD3 FIP1L1 MFN2 CCT7 CAP1 MED24 WASHC5 ATP6V0A1 SRSF7 PLEC ESD GART USP9X LEMD2 GTF3C2 DAZAP1 ACO2 SCO1 H2AC20 H1-10 RPL32 RAB3GAP2 ADD1 STARD3 H1-2 NOC4L LPGAT1 RANBP2 GTF3C4 NOP16 REXO1 UMPS AP3D1 MRPL13 ATXN10 LMNB1 OTUB1 ENTR1 CTNNA1 MRPS11 RPS8 CREBBP SUMO1 PGRMC2 ACTG1 SDHA DDX21 RPS27 SPCS2 CDK1 UBAP2L MYO19 MARS1 AFG3L2 OCIAD1 RNF213 EIF3E PDCD6 ADRM1 BCR RPL6 SNIP1 TOP2A MCM3AP TMED9 MYO1C SLC35E1 CCT6A CLPTM1L PPP2R5D RAVER1 PPP1R18 DNAJC10 SYNE2 RPL23 AAMP TMEM43 SH3BGRL3 EPN1 EIF3B HSPA4 EIF4A3 NCAPD3 AP2A1 NOC2L FMR1 EIF4E2 SUN2 ZNF512 SNRPD2 EED RPS24 TTC28 PSMA2 RPLP0 KRT18 CRTC3 HUWE1 EIF3I ATAD3A TTK HYOU1 SLC25A12 LGALS3BP SERBP1 PRPF40A ELAVL1 EIF5B RPL37A MRTO4 SRP68 HNRNPAB FBL MVP NUP214 TUBG1 HNRNPA2B1 TOM1L2 RBM22 SH3BGRL AMOTL1 MYH11 MAIP1 TOP1 RPS11 EPB41 DDX46 SEPTIN8 EEF1G NUP93 MICOS13 RPL7 YME1L1 IFT172 CIP2A LIMD2 MRPL15 CSRP1 FXR2 SRCAP HADHB SRSF10 NCLN LRRFIP2 DHCR7 SNRNP40 LMNA SETD2 PFKL CAMK2D KNTC1 EEF1A2 PANK4 SRP14 NONO RBM3 DVL2 EIF2S1 RANGAP1 ANXA6 RPS18 TRMT6 BTAF1 NELFB MRPL9 SUPT6H PRDX4 DDX54 CDC20 STAT1 ANXA2 TRIO MDC1 GAS2L3 MTCH1 CCNT1 CUTA SSH1 CDC23 LRRFIP1 SMARCC1 HSPA6 PRPF8 MTDH LRCH3 MTR FUS TRMT2A DNAJB1 NPM1 ESRRG PSMD14 XPOT POTEJ PFN2 SGPL1 MYO9A TRIP12 SDHB SMARCAD1 ETF1 CDK12 MAP4 CCNY CCDC47 RBM4 SRSF6 NIPBL WRNIP1 MACROH2A1 DDX24 EXOC4 NKD2 TMOD1 RPS23 SURF4 SUPT16H MYH14 ATXN2L XAB2 RBMXL1 TRIOBP DHRS7B SMAD2 MTCH2 UTRN NDUFA5 PPP2CA ANK3 ACTR1A PPIE DSG2 PUF60 MRPS35 TRAF7 MAGI1 TUSC1 MRPS10 ATP5PB SPECC1 CALD1 CDC73 ARMC6 LARS1 PSMC6 RRM2 FBXO7 GXYLT1 TRIP6 CHD3 LIMA1 SIPA1 SATB1 DDAH1 GNAI1 ATAT1 MAP1B AIMP1 ACTR3 PATJ DHX30 RBM27 PHGDH CPSF2 MFGE8 EDC4 PALLD ARMCX3 SIN3A PSMA7 KRT19 MTOR STK39 SIPA1L1 RNF113A PPP1CA EIF2D AIF1L HSPA9 SAP18 PTDSS1 ARF5 MRPL11 MYO1D QARS1 NDUFA9 RRP1B EIF4G3 GPATCH1 USP15 ARHGEF17 ATAD1 RUVBL2 TPM4 IQGAP3 LAS1L CSNK2A1 HNRNPM HDAC2 HMGA1 NDUFA13 SNRNP200 RANBP1 TPX2 RBM14 FKBP8 ILF2 IARS1 CPSF6 PSPC1 FLOT1 USP11 SKIC3 CRIPT BAG4 NDC1 RBM5 PNP PABPC4 HSP90AB1 APMAP HEATR3 DDX23 PSME3 RBM15 CLINT1 YWHAH YWHAG DDX28 AP2A2 HLA-B NUBP2 HEATR5B FARSA LDHB KRT13 DIDO1 KIF7 HSPA5 DAPK1 DOCK7 YBX1 MRPL37 ATP1A1 RAI14 RPL15 SCAPER KIF13B SH3GLB1 SRSF4 PTMA NUP205 PCBP1 PSMC1 CSRP2 DOCK6 INTS1 SSH2 ABT1 SUPT5H HIRA GARS1 NBAS EXOSC6 IGF2BP3 OSBPL11 GMPS AP2B1 U2AF2 TRIP13 PLK1 TPM1 PPP1R10 USP39 TBCD RAB7A CEP170B HNRNPA3 DDOST CSNK2A2 WDR77 WDCP PRPSAP1 KLF16 SSRP1 STAG2 ZNF638 RFC1 MTA3 TRAP1 ECPAS CDC5L YWHAB VAPB CAPZA1 MYO5A PDCD6IP DDX39A COX15 KIF2C FEN1 GATAD2B SMC1A FANCI AKT2 MICAL3 ALDH18A1 DCTN4 TOLLIP DCD UBE3C CANX PEX14 IMP4 NUP188 LPCAT1 PTBP1 NAT10 ZNF444 RC3H1 NUP98 KPNA2 YTHDC1 GEMIN4 WDR46 UBA1 GSTO1 SAMD4B DHX8 CNOT2 GIPC1 NUDT16L1 DUT CGNL1 TNRC6B G3BP2 KLC4 CRKL NOP56 TUBB2B UTP20 MDH1 CBX5 PFKP GAK XRCC6 EEA1 CCDC50 NR2F2 SRP72 PGM3 ANAPC7 THYN1 EEF1D FLYWCH1 NUMA1 SSR1 USP5 WAPL CSTF2 PRDX3 ATAD3B TTF2 RFC5 PALS2 HLTF HK1 LZTS2 CKAP2L EPB41L5 SACS KIAA1671 TOPORS AFF4 SENP1 FSCN1 RAD21 RPLP2 KRT17 EIF5 LRRC59 MGST3 FARP2 ITGB1 MYL9 IMPDH2 VDAC3 GTF3C1 RAD51C CNDP2 SLC25A13 CHCHD3 HSPH1 RICTOR CTNND1 TNKS PKM GOSR1 AP3B1 SEC63 IRF2BP1 PHKA2 TSC1 SPTBN1 HMGB1 EFHD2 CHD4 SRPK1 ARHGEF7 RPS25 CLIC1 PDLIM7 AGK SPEN THOC2 EIF1AX HSD17B12 MCM2 DIMT1 BAZ1B FKBP5 ACTC1 TMOD3 ATP2B1 MAP1A HADHA MRPL40 HEATR6 STK26 TNKS2 OTUD7B CIRBP CSE1L RAE1 TXN CKAP4 TLN2 KAT7 PPIA KTN1 FTL BZW1 MYO18A PRKAR2A TUFM ZBTB5 ACSL3 EPRS1 SNX6 SMARCA1 PSIP1 IPO5 PSMC5 ATP6V1A KPNA6 HSPA8 ACTR1B PDLIM1 GEMIN5 WDR43 LARP1 ATR SMG6 ATP5PD SLC25A6 ATIC NEFL DDRGK1 GNAI3 IKBKB RPL24 GNB2 VPS29 TWF2 NOLC1 H1-3 TLE3 YBX3 POLRMT PAFAH1B1 RBM28 GTF3C5 ELOB CHLSN KIF4A MYH10 XRCC5 RNMT MCM4 KDELR1 CAD SLC25A11 MAP2K2 AIMP2 SYMPK GATD3 EXOC5 STUB1 SKIC2 CHAMP1 ANKHD1 DCTN6 GPX1 PTPRG NOL6 PTDSS2 RAB9A RCC2 ATXN2 RPL17 CPSF3 ARL1 H1-4 FLNC STRIP2 SEC13 LCP1 NAP1L1 RHOC OXSR1 SEC61A1 CSTB ABCF1 CNOT1 TALDO1 LZTS3 AKAP12 NEDD4L APAF1 NXN POLD3 ITCH HACD3 CLTC PARL SF3B2 PRKCSH COPG1 COMT MEIOC YES1 GBF1 SRPRA MARK4 KDM3B PGM1 PISD RNF2 ABLIM1 DDX20 SNRPA1 ARF4 EHD1 MRPS27 PRP4K RUVBL1 NOL10 RPS26 CKAP5 LARP4 PLEKHG3 ENAH CBX1 WDR1 ERCC3 PRIM1 MAPRE3 PRPF3 STT3A PSMA6 ADAR ATP5F1C CCT4 PHF14 SHTN1 TMED2 ABCF2 UTP6 PDS5B KRT74 PPP1CC RPL19 SPCS3 EIF3CL GLRX3 MCM5 CLTA CYC1 MYL6 PPP1R12B ZC3H15 DGCR6L NUCLEOLIN DNAJB11 SPNS1 KCTD3 SF3A1 NOSIP ZMYM4 DST ABR PAF1 HNRNPA0 PDXDC1 FMNL2 EIF4B AASDHPPT PDIA3 GSTP1 XPO5 MRE11 IPO8 NOP2 ITPKB MCM6 PPP6C SNRPG LIMCH1 MACROH2A2 CUL2 HPRT1 SPIRE1 CUL4B STAU1 RPS14 POLR1B RAB35 TEX10 RPL3 PRDX1 LYN PLS3 DNAJA2 PEBP1 SLC25A5 WDR36 TCOF1 PGD DSC3 HSPD1 SMARCC2 MYL12B DDX17 H2BC12 SMARCA5 DLAT ZNF644 TUBB2A RPS4X CISD2 IGF2BP2 TIMM21 P3H1 TRIM26 MCCC2 AP1G1 ARPC1A DDX6 SMC3 BCL7C CDS2 DHX9 MAP2K3 PROSER2 VCP NCKAP1 COG5 SIPA1L2 MRPL47 CNOT8 RPS15 KIF20B MYH9 MYO1B DYNC1I2 NF1 CTTNBP2NL LRCH4 SACM1L KPNB1 WARS1 HNRNPH3 HSPA4L CERS1 MARK1 RBM15B PGRMC1 PHB1 CDKAL1 HNRNPDL DMTN SHROOM2 PPIG MAPRE2 NCAPD2 LAD1 ACOT9 H2BC21 NIPSNAP1 HSPA2 MSH2 TLN1 POTEF XPO1 EIF6 RPL12 DIAPH3 CKB POLDIP3 GJA1 MRPS34 DENND2A AHSA1 DYM CSNK2B RPL22 DRG1 PPIL1 RECQL TNRC6A RAN PRPF19 MRPL28 DNMT1 CBX8 ITPR2 NEURL4 EDC3 PSMD6 DDX3X CHERP AMOT ZNF629 MTPAP IGF2R EXOC7 CDC42BPB ACAA2 CDC27 NOC3L UTP18 CXXC1 TPM3 MTREX JUP VCL DDX1 RDH13 GK PURA HERC2 ABCB7 RAD54L2 FOXRED1 ARHGEF1 SEC11A CYFIP2 CTPS1 PCID2 MYO10 IFI16 GIGYF2 TRIP4 BLVRB SNU13 UHRF1 MATR3 PTPN23 IQSEC1 NDUFA10 CDKN2A PSAT1 PSMD2 CUL3 SRSF5 BTF3 ZNF185 MSH6 SSR4 IQGAP1 PRDX5 CS RPL7A PCNA MAGED2 DEK TMPO POM121 ACTN4 PKP3 PRPS1 KRT5 RBM42 COBL WDR75 VDAC1 OLA1 PBRM1 SEC31A DDB1 RPS19 SNAP47 SUGP2 ATP5F1E EIF3H CKAP2 G3BP1 ASCC2 STRN SPAG9 CAPNS1 OCIAD2 UBE2Q1 COPS2 EZR ERLIN2 DNTTIP2 PPM1F SEC61B MTA2 ZNF326 DYNC1LI1 TTC27 IMMT ARAP3 PSMD1 PAXIP1 NDEL1 CNN3 CTR9 NAA10 EIF3F SEC62 IPO9 ANKRD28 USP6NL GLUD1 H2AZ2 MACF1 PELP1 NOP14 PGK1 HDDC2 PPIL3 MAP7 TSR1 CAPN2 JAK1 PCBP2 GANAB RBM10 SCO2 PRRC2C OGA DCTN2 ACAP2 DPM1 HNRNPUL2 PFAS SCIN ILK TPM2 EFTUD2 MORF4L1 CEBPZ DBN1 CORO2A UACA SLC25A19 WDR33 MPP7 RPS6 SLC25A17 BAG3 U2SURP CSTF1 SEPTIN9 TDRKH ANKFY1 ITPRID2 ZCCHC8 RPL35A ACTR2 PSMB4 SEPTIN7 MYO1E RPS28 AAR2 RPS13 VPS33A NLE1 IRS4 PSMA1 ZMYM3 HNRNPA1 XRN1 LUC7L2 PROX1 NDUFS7 CTNNB1 RPS16 VKORC1L1 WDR3 GPS1 DLG1 FUBP3 HSPE1 NIPSNAP2 RPL5 ANTXR1 SFXN1 MAD2L1 HOXA5 PUM1 NCOR1 PSMD11 NBN GALNT2 CTTN COPE POTEI RPL36 EEF2 KPNA1 PDHB DSTN NSF AHCY OCRL HNRNPUL1 CSNK1A1 PPIB HNRNPL VPS51 CAPRIN1 SPART LDHA MRPL4 RP2 SH3BGRL2 NUP107 BAG2 DDX18 ADNP YWHAQ GSE1 FAM120A RFC2 PDS5A CD2BP2 ESRRA SF3A2 C19orf53 TJP2 TJP1 EEF1A1 HAUS6 SART3 MAZ PLEKHG1 DNM1L FARSB HDAC1 HNRNPR CSDE1 ZYX MIB1 SRSF3 PHB2 COPB1 MARCKS LSR VIM PRKAB1 ASF1A DGCR6 RPF2 MDN1 CRTAP BCAP31 HSP90AA1 TPI1 ZNF574 DYNLL1 SRSF8 CAPZA2 ASCC3 CPSF1 PA2G4 ANK2 STAT3 CD109 KIF14 NUDC IGF2BP1 RPL34 KIDINS220 CALR DYNLL2 DHX16 PACSIN3 GALK1 UNC45A SUMO2 ACOT7 MYL12A PPP1R12A RPAP1 ZC3HAV1 NCAPG2 CORO1C SLC25A4 H2AC25 PRC1 RPS3A SEC23A ARPC3 TBCB RPN1 TTC7B TRIM27 RPS2 PPP1CB NCAPH CPSF4 ATP5MF BZW2 ABCE1 SARS2 DBNL STIP1 CEP170 NUP155 SDF4 RPL36A BAG5 TXNDC5 ACIN1 PUM3 NDUFS2 LEMD3 NOP53 MMS19 POR CACYBP CYB5R3 STOML2 CUL1 ADH5 CSNK1D DNAAF5 GLO1 XPO7 RBM18 RPA3 PFN1 PALM GPD2 ACTN1 EIF2S3 RBBP4 SNRPB RPS10 SFXN4 EIF2A ATP5F1A LIN28B RPL23A ESYT2 UBN2 HSPA1A ATP5MK RBM25 KPNA3 IDH3B UBR4 HNRNPU LUC7L SYAP1 NUP210 CALM1 MRPS7 GNL1 HNRNPH2 MARCKSL1 PPM1G LLGL2 RAB11A DENND2B TUBB RPL38 MTMR1 QPCTL RABL6 EIF2B4 TAF2 LRCH2 TPR COQ8B PHLDB2 HNRNPK NSDHL THRAP3 RFC4 PITPNB HDLBP TOM1 CABIN1 PLEKHA7 ACTR10 BCAS2 SPICE1 MCM7 KARS1 EIF3A MAP7D3 ECD TAGLN2 PPP2R2A PRPF31 POLR3A FLG EDF1 RPP30 EIF2AK2 THADA AURKB KRT6A RELCH CNP DPYSL3 POLD1 SRM ZFR TCERG1 WIZ POLR2B NPEPPS SART1 SPTAN1 ARPC5L ACTBL2 TRA2A ZNF598 KHDRBS1 GNL3 RPA1 UFL1 PDCD5 FTSJ3 FN3KRP CCDC8 MAT2A PREB POLR2E LUC7L3 ITPR3 PGAM1 VPS35 SKIC8 DDX50 MARK2 REXO4 G6PD AATF COIL SAR1A TUBA1A TUBA1B ARPC1B WASHC4 NOM1 GDI2 SLC16A1 BRPF1 LBR SMARCA4 PRDX6 MFAP1 MORC4 GMDS PTPMT1 RPS3 DKC1 ATP2A2 LRPPRC NOL7 SFSWAP KRT14 RHOA KCNH2 RHOT2 EXOSC9 DYNC1H1 RPL13 TXNDC17 NAMPT TUBA1C PKP2 ARID1A CRACD AKAP8 ATP5MG STRN4 CTBP1 RINT1 MRPS30 RADX TBL2 DARS1 TRIM28 ZC3H18 PSMD8 RING1 CFL1 RRAS2 HEATR1 GOLGB1 PRKRA GNAI2 MAGOH RPS17 SPTBN2 SEPHS1 SRSF1 KRT2 MED23 CALML3 TMOD2 HNRNPC RPA2 BYSL MYEF2 ESYT1 HRNR RNPEP CCT2 PDCD2 CPVL PAICS TFAM SMARCD2 FHL1 CPSF7 KIFC1 HNRNPD NIP7 GTPBP4 WDR11 RPL37 CACTIN F5 CDH2 RPL26 RAB6A SKP1 OPA1 SENP2 RCN2 CTSB FXR1 RACGAP1 SON CARD10 INTS6 NUFIP2 MRPS22 EIF4A1 EIF2B5 MED1 ARF3 COX4I1 ACTL6A SNRPD3 PSMC2 KRT1 TFIP11 NSRP1 TASOR EMC1 KRT9 PPFIA1 EMD GFPT1 SRSF9 LTN1 ARHGEF12 ARHGAP17 UCHL5 PPA1 DNAJA3 PDLIM5 NSA2 MAP1S RAB32 KIF20A GNPAT FAF2 MRPL41 ARHGDIA MAP7D1 PHIP HBS1L MISP3 PRPSAP2 PRKDC RPL28 SARS1 SHKBP1 PIK3C3 CNOT10 TMED10 RPL18A PIP5K1A KRT222 DDX41 SACK1B U2AF1 CRYBG1 SELENOH SMARCD3 SF3B1 PHF6 BMS1 CALU TXNL1 PYCR2 RRP12 EIF4E GAPDH TBC1D2B
Column: mmc1.xlsx-Run_1_-_median_normalized-Gene_Symbol

Genes (1966): UBR5 CSNK2A1 YBX3 NAPG PIP THOP1 TMOD1 RPS7 EMD CLASP1 TTC28 ACTR10 KPRP DHX40 DDX1 PFKM ACOT7 PDHA1 EXOSC5 RPL35A CKAP2 NDUFB4 RO60 IDH3B ARG1 GMDS CTNNA1 PATZ1 RPL36A KRT74 PSMD4 RPS11 FLAD1 DDX46 KRT9 SPTAN1 SEL1L UBE2G2 SCAPER SUPT6H SMC6 APOBEC3F TSR1 EPS15 NFATC2IP BAIAP2L1 TMEM33 ATP2A2 ARF1 KDELR1 KRT18 NPEPPS MIB1 CNOT8 GRWD1 LRRC8C RPS27 BAG3 SCO2 AMOT CSRP2 OBSL1 KRT77 MRPL37 UBE2N CDK17 ACO2 MOB4 EFHD2 SIN3A YES1 LUC7L TUBB6 FARP1 MARK1 VIRMA SPTBN2 MAP7 PHF3 HMGN2 NEFL MAGT1 TARS1 BTAF1 POGZ POLR2L AP3D1 CSNK1D DNAJC1 RCN2 TRIO MAP4K4 HSPA2 MAP1S SYNE2 NAT10 ARAF YTHDC2 PROX1 S100A9 SRPK1 PAFAH1B1 ZNF703 RPS27L NUP153 PGK1 ABCD3 PATJ TMOD3 UBXN7 SEC61A1 RPL5 RRM2 PRPS1 SRRT EIF3E TRA2B BAZ1B SPCS2 RPS27A RPL14 BZW1 NUP98 PYM1 CLGN FLNA MYO10 SNAP47 RPL18 PRKAG1 PDIA6 RSL1D1 TLE3 ARF6 PLK1 ATXN10 MTCH1 ZNF326 DPYSL2 GSPT1 WIZ RPS5 STAU1 SEC63 CHMP2B SAFB2 XAB2 ECHS1 ELP1 COPE SLFN11 MRPS31 NUP214 SRSF6 PRDX4 ADNP SEC61B CNBP NNT NUP62 PSMB1 RPL24 SLC25A5 SRSF5 CPSF7 NARS1 P4HB PRPF4 SH3BGRL3 SLC25A4 EPRS1 CCAR1 ZC3HAV1 DIMT1 SGTA EIF3G CTBP2 JPT2 PHF5A WDR11 RAB18 OPA1 ERBIN SIPA1 BUB3 CTCF DYNC1LI2 SMARCC2 MAP2K4 DLAT NDC1 PHF8 RAD21 PREB IQGAP3 ARHGEF17 ARL1 BASP1 MRPS17 NUP205 PAPSS2 KHDRBS1 ARHGEF2 BYSL CDH2 HSD17B12 DCTN3 FARSA XRN2 DDX17 RFLNB MCM2 APOBEC3C WLS HCFC1 RPL17 FMNL3 AHCY SBF1 LAS1L PARP1 RTN4 ACAT2 ATP5PD SRSF12 G3BP1 PSMA8 COX4I1 SEC23A CAPZA1 STMN2 RAD50 CUL7 GNAI2 GIPC1 YWHAH DYNC1H1 CLIC4 EIF3F ZFR PEG10 RPL27 COG5 MICOS13 EIF2B4 COIL CBX3 GAR1 KIF5B MRPS22 IDH1 RBM8A PSIP1 MMS19 GANAB PJA2 RGPD1 PNP IRS4 MORC4 CDC42 BAG2 HNRNPH3 HOXA5 VPS35 PI4K2A CLPX AP2B1 MRPS27 STUB1 PIH1D1 CEP89 TIMM21 NCAPG TMEM109 CARD10 PEX1 FMR1 NDUFB9 ARF5 H1-3 SEC31A DOCK4 WDR5 AGPAT3 RPL10A NSUN2 GNL3 NIBAN1 SMARCC1 TOMM70 LBR HSPA9 CSE1L STX7 PARK7 TWF1 MRPS23 TJP2 HNRNPDL PIAS1 PRMT5 MYH14 SMC4 MAP4 DHX15 EFHD1 ACTR2 CD2AP FKBP5 ABRAXAS2 JUP CNDP2 NUP210 LCN1 CDC37 CS MYO5B VEZF1 ATP1A1 ZFYVE16 TNRC6B MAVS TKT MAP2 KRR1 TOP2B CXADR STK38L TIMM50 HM13 CCT5 SENP3 KCTD3 PRPSAP1 ZBTB5 SACS PSMD12 WDR75 ACTA2 SHTN1 PRPF3 TAB2 SPNS1 DCAF7 MRPL11 GPD2 UNC119B UTP15 RASSF8 LPCAT1 RPLP2 PAICS PDS5A LTF SRPRA VCL ELOB DYNLL1 TPM4 SSRP1 SNW1 NAP1L1 NIPSNAP1 KRT80 ELOA TXNDC5 CAP1 GTF3C4 NSDHL GALK1 PABPN1 HDAC1 PPP1R12C IRF2BP2 SEC23B RABL6 QSOX1 FKBP1A POLDIP3 ARPC5 ZNF318 SMARCA5 CPSF2 GLO1 STAG1 UTP14A RBM3 ANLN SPIRE1 PRKDC PPP2CA RAB10 TTK PHKB SPTBN1 UTP20 DSP GNAI1 PSMD11 LRCH4 SDF2L1 TRIOBP SPICE1 RPL30 DDX41 PHLDB2 ZCCHC17 OTUD4 SRSF3 PSMB4 HOXC6 C19orf53 TCP1 TRIP6 ATXN2L ZNF512 ATP6V1H SMU1 ENO1 HEATR1 SETD2 MCCC2 UACA ENO2 MSH6 DOCK8 SUPT16H APC ATP6V1B2 LMO7 AP3B1 KIF4A RPL19 GEMIN5 GGH PEX2 ASPH PPT1 ITM2B TFIP11 ABHD12 BAG4 EWSR1 CALML3 POTEJ ARMC6 LAMP1 LRCH2 TXLNA MCM7 TMED2 ERH KIF2C RPA1 GNB1 ATP5ME RBBP6 CDC42BPA ANKHD1 FEN1 MYL12A RBMX UBAP2L RABGAP1 CLINT1 SEPTIN7 CKAP5 PLEC TFAM RAB3GAP2 MORC2 LUZP1 CCNB1 NTPCR KHSRP CPSF4 DCTN2 GIGYF2 NUP107 SCAMP1 SRSF4 DCTPP1 CNN3 SLC25A12 SFN PTCD3 RAB7A SLIT2 ANXA5 ARCN1 MYL9 RAB1A ARPC1B TTC3 RPLP0 SNRPD1 SF3B1 GTF3C5 DDX6 PFAS CAT CALD1 METTL17 MSN PCYOX1 RAP2B AKAP8 CBR3 SRSF9 TXN PEAK1 PRC1 PNPO H1-4 NDUFB3 PWP2 RPL37A MYO1C IARS1 MACF1 NPM1 MTA2 KRT14 DVL2 HNRNPU RAB1B RPS10 PHKA1 VDAC1 INA CACYBP KMT2B ASPRV1 ELOC FKBP8 SMC3 TUBGCP3 CUL1 P4HA2 ALDOA MRTO4 SNX9 DGCR6 PLOD1 PDIA4 RPL15 HSPH1 DLD KPNA3 TOMM40 ACTL6A HSP90AB1 PSMA2 INTS6 TPX2 HDLBP SRP9 WTAP RPS21 FLG DOP1B PAPSS1 PSMD2 EP400 CALM1 RAC3 TMED10 RAB3D RIC8A WRAP73 HSPA8 FHL2 KTN1 MYO6 TWF2 DLG1 STRN PFKP ACOT13 TRIM37 PPP6R3 RPL11 MYL6 ACTR3B ILF2 DGCR6L UHRF1 NEK9 ZNF687 MDH1 VDAC2 CGNL1 XPO1 YBX1 TRADD IMMT PPFIA1 SAMM50 SENP1 COX7A2 SRSF1 MYDGF DBN1 NCAPD2 ENAH DNAJC9 SAFB NDUFA13 NGDN HSPE1 ATP5F1C ZC3H4 PFN1 ZWILCH GNAZ ATP5F1B TBCB YWHAQ HNRNPC KIF18A COG1 PABPC1 RANGAP1 PRDX1 POTEI USP10 MYO1D NOL11 RPL4 CCDC88A UCK2 GJA1 GLUD1 MTHFD1L STK39 HPRT1 DBNL PIGR SUGP2 NOL10 RRM1 HMBOX1 CSTB CDC5L ACSL4 RPL32 PREP ARID2 NOLC1 TPRN PSMA3 HP1BP3 TBL3 EXOSC8 DYNLL2 SERPINB6 HNRNPH2 LUC7L3 RPL26 DCAF13 RBM18 SF3B5 RRP1B GNAS PLOD2 IPO8 ERMP1 EEF1G FUBP3 SPCS3 ARF4 PSMC3 C8orf33 NR2F2 ZSWIM8 DSG1 PARD3 USP15 SPAG5 BAZ1A ARGLU1 MRPS2 YWHAZ EIF3B FHOD1 DDX39A FSCN1 SLAIN2 COPG2 DCTN4 CCDC47 ARPC1A RBM14 PUM2 HMMR PDIA3 RFC5 SMG6 TARDBP TOP1 KRT15 KRT5 OTUB1 SEC13 TUBB2A MRPS5 AP1G1 RPL37 UQCRC2 RPS26 OSBPL8 NCLN SLC25A13 ESYT2 SLIRP GSR CBX5 TP53 DDX54 MACROH2A2 H1-2 EIF4B NOP56 SSR1 NCAPH ATP5PB MYO1E IGF2BP3 CYB5R3 VAMP3 ALB LARP4 CBR1 PDCD11 DNAJC19 SNRPB2 TMED9 GTPBP4 DHRS7B LZTS3 MARCKS CHD3 SMAD2 NDUFA5 ZNF638 MRPL41 FGD4 PGRMC2 EMC1 SAP18 PKM MTX2 VPS18 ARHGEF12 FAM111B JAGN1 KPLCE APMAP P4HA1 INF2 PDCD5 WDR33 TUBA1B ACAA2 RAD23A SMC2 MAIP1 CTNND1 NOP58 GAN VCP ABCB7 COPB1 DDX5 SART1 PAFAH1B3 PLGRKT MAT2A FARSB PALS1 ZMPSTE24 HEATR3 BCR RPL8 AP2A1 CCAR2 GOPC COX5B LGALS3BP HADHB ARL8A DNAJB11 AAMP COXFA4 KAT7 PGAM5 TCF25 ACADVL CCT2 CHD4 HNRNPUL2 CLK3 GET3 EXOSC2 WWP1 FAM20B HNRNPD UBQLN1 LARS1 MSI2 GTF3C2 HACD3 AGPAT2 ZNF185 SH3GLB1 ECPAS PRPF19 AAR2 PNMA2 IK WDR43 U2AF2 CLTA PSMB5 NDUFAF2 KCNH2 PRKCSH VPS4A RAB5B CUL9 SRPRB NME1 ATP6V1A TTC7A PACS1 ITCH WARS1 AHNAK TRIP12 SNX6 EIF2S3 CAPZA2 CSNK1A1 ATP1B1 HMGCS1 LARP1 GOLPH3 CDK1 FNDC3B PPA1 PURA NDUFS6 SRSF7 SMC1A PSMD14 MRPL1 KIF22 ERLIN2 ACLY LAMTOR2 RAB5A DDX42 UQCRB KDM1A BSG MARS1 SH3BP4 EIF3A PIGK ACTR1B TUBB2B IQGAP1 RPS3A CSNK2A2 EDC4 RBM5 TNPO2 QARS1 SDHB SYNCRIP THRAP3 DNMT1 RPS20 ANK3 LETM1 ATAD3A ZC2HC1A PA2G4 IQGAP2 LMF2 ETF1 TOLLIP RALA PDS5B PSMD1 HMGB2 HSPA4L NOP2 KIF14 GARS1 NUP93 PRDX3 DCTN5 SLC25A11 EZR CCT3 RPL23 MGST3 SNRNP200 SCAF11 GAPDH HNRNPF CKB HNRNPUL1 CEP131 BCAS2 EIF4E2 EIF3I RPA2 PWP1 FTO SERPINB12 TRIM28 LGALS8 PPFIBP1 MEAF6 SNRPE CEPT1 CUL3 DDX18 SRSF10 GNB1L PSMA1 CERS6 NIPBL RACK1 PFKL CIT LZTS2 MRPL36 MAPKAP1 PLRG1 EPB41L3 SERPINH1 HNRNPAB WASHC4 BCLAF1 GTF3C1 SYNPO TMEM126A PMPCB DYNLRB1 PDLIM1 FKBP4 MPDZ UBA2 FUBP1 ETFA CNOT1 CAND1 TUBG1 SNU13 COA3 DAZAP1 CTPS1 HSPB8 MRPL46 RBM17 PITPNB MAD2L1 NUDT21 STMN1 FUS KRT27 ERLEC1 TMED4 JMY DPM1 GATAD2A LRCH3 ITPRID2 PPM1G PIK3R2 LMAN2 LSM12 SF3A1 TRMT2A EIF6 CTR9 CTSV NOL7 XRCC6 SART3 NAPA DSTN PPIB LUC7L2 YIPF3 PRDX6 PPP1R12B KIF11 CSDE1 PGRMC1 CAPRIN1 DHX57 COX15 DNAJC10 AIMP2 LRRFIP2 CCT6A KRT19 SUCLA2 KRT6A RAB14 MRPL40 C1orf35 PKP1 LMNB1 TOMM22 TBC1D10B RBM34 PRRC2C OPHN1 DDOST LRRC47 GBF1 SEC24C OAT RHOA KPNA1 LTV1 SETX SQSTM1 NCAPD3 NUCLEOLIN RARS1 HARS1 AZGP1 GORASP2 CIAO1 KRT8 EIF4G1 SENP2 RPS3 POLD1 SHKBP1 YME1L1 SUB1 SAMHD1 IMPDH2 MBD3 RP2 OTULIN EHD4 OBI1 MLLT11 HMGB1 MCM5 GLIPR2 NUP160 CDC42BPB COQ8B XRCC5 PCNT RPL34 SSR3 LRRFIP1 ESYT1 PHKG2 DEK PABPC4 SSR4 RELCH AFAP1L1 IRAK1 CORO1C NACA TBL2 TNPO1 LDHB AURKB OCIAD2 CAMK2D FLOT2 OIP5 UBE2L3 SFXN1 HSPA6 CHCHD3 RPL3 DMAP1 CDK13 PDF RPL31 WASHC5 ACSL1 PCBP2 GTPBP1 RTRAF SACK1B RPL6 LRRC1 EXOSC6 MSH2 SEC11A SNRPA SYAP1 VIM RPF2 TLE1 MYBBP1A ITPR1 RHOB POLR2B EIF4G3 BCAP31 NAE1 SKIC8 PSMB7 ANP32A PHIP MCM3 SLC1A5 SGPL1 TOM1 FLG2 ALG12 NBN NEK7 MRPL12 CAPN2 CNPY2 CADM1 PKP2 NAXE PIAS3 STRAP AP2M1 EPDR1 CHAF1B GEMIN8 RASAL2 SERBP1 SNRPB CORO2B ITPR2 SCIN RPL38 DUSP3 NUSAP1 KIF23 RANBP1 GGCT CTPS2 HK1 SIPA1L2 EIF2S2 RAB11FIP1 IPO5 MTPAP CAV1 CASK UFL1 PSMD10 RBBP7 MRPS9 CCT8 MYO5A KIF13B EIF4ENIF1 RBM28 ASF1A RPN2 COX5A SNTB2 RHOT2 UBN1 TECR DNAJA1 RPL22 NUP85 GOT2 IFI16 UQCRC1 HMGA1 POLR1G SULT1A1 PLEKHG3 NEXN MLEC CHCHD6 TPM1 SEC23IP HNRNPA0 XPO5 ATP6AP1 EIF2AK2 UBA1 IDI1 LIN7C UBN2 PRRC2B CAD CDC73 DDB1 BRPF1 PSMD6 H2AC20 DNAJB6 RPL13A PDLIM7 KARS1 ABLIM1 GNB4 SLC25A1 TPM2 ARPC5L MAPK1 STAT3 PPP1R12A CIRBP N4BP2 PRDX2 TM9SF2 MYH10 STIM1 SIPA1L1 ANKRD52 SKP1 THOC3 F5 YWHAG ZNF24 WDR62 KIF1B CALR FABP5 SPEN STOML2 CFL1 COPA RPS19 SNRPG PHF6 OLA1 YTHDF3 STT3B H1-10 SNRNP70 MATR3 C1QBP SRP68 RDX PSMD3 CUEDC1 DRG1 CORO1B LRCH1 ITGB1 ACOT9 MYO1B XRN1 ITPR3 RAP1B PDCD4 EIF1AX RBM4 RAB13 LYN PBRM1 CALML5 RHOC DCTN1 SETDB1 PGAM1 CHLSN CCT4 LRBA AIFM1 PRPF40A RPL21 RBM39 CAMSAP3 LONP2 NKRF U2AF1 COLGALT1 UPF2 WRNIP1 RPN1 KIAA1671 KRT10 NUP188 ACTN1 PSME3 ATP13A1 COMT DIAPH1 SEC62 PICALM KRT6B TIA1 PEPD CDKN2A EIF3H ALDH7A1 MOXD1 ASCC3 COPG1 MAGED2 TOMM7 DKC1 ACAT1 CASP14 PPHLN1 USP11 RPP30 HERC2 MICAL3 ZNF629 IPO9 BRIX1 CUL2 DHX8 GOT1 AIF1L ACTR1A RBM22 SOAT1 TASOR MDH2 TAF6L NDUFV1 NUDC NDUFAB1 RPS2 ECD CTSD CPVL PPP2R1A NASP KIF20A ZNF593 TKFC RALY CIAO2B PTPN1 MKI67 VPS16 ATL3 DPYSL3 AFF4 RPS28 CPD CRACD CHMP3 BCL11A NCAPH2 NF2 KRT2 COPS3 TOPBP1 REXO1 PLEKHG1 MAP7D1 AKAP13 EIF3L TNPO3 EBNA1BP2 IGF2R MAP1B HRNR WDHD1 MOV10 XPOT SHROOM2 TALDO1 NCAPG2 NDUFB10 PHB1 KRT1 GTSE1 DAPK1 KRT78 PSMC5 MARCKSL1 BLM NOL9 HSP90B1 TGM3 NCKAP1 NDUFC2 RPRD2 CDC42BPG PSMD13 LRRC41 FAM162A EXD2 ACSL3 SF3B3 DCTN6 MTDH UBR3 RAB6A RPL12 SMARCA4 RPSA BAG5 MARK2 PPP1CB RPS24 ITPKB INTS1 EIF4A3 PPP1CC BMS1 HSPB1 LAMTOR1 MAGED1 MRPS26 SRRM2 SCD5 THOC2 CLPTM1 PSMA4 TELO2 SIPA1L3 ACTA1 ANXA2 LARP4B LRRC59 DNAJC11 H1-0 HSPA4 GSTP1 DDX47 AHSA1 RRAGC SERPINB3 POTEF POR CSTA ATP5F1D CWC22 LONP1 DSG2 LPCAT3 SSB COPB2 PIGS GCAT RPL18A SPTLC1 RANBP9 RUVBL2 ZNF302 TFCP2 NBAS HUWE1 FANCI RPS13 SMNDC1 C19orf47 KIF7 ZMYM4 PEBP1 PITHD1 PRPF6 PSMA6 TRIR FMNL2 AFG3L2 RAP2A PGD ATP5PO PTK7 SOD1 LCP1 PGM3 MRPS35 EARS2 FXR2 DSC2 PSMA5 ITPKA NUDT16L1 PALM ILF3 NOL6 FIP1L1 PSMC1 HAUS2 TCOF1 ARHGEF11 EML4 HLA-B DOCK7 INPPL1 PAF1 KLC3 PTDSS1 PURB RACGAP1 DHX30 ANTXR1 PPAN ADAMTS1 SCARB2 H2AZ2 RAB35 BUB1B RPS4X NIFK DYNC1LI1 PPID RAI14 PSMC2 MAZ CMSS1 SCAF8 RPS16 GTF3C3 WDR6 GAS2L3 UTRN FTSJ3 AMOTL1 DOCK6 TUBA1C GSN ATXN2 RBM15 LAMP2 PPP6R1 MYO18A TMOD2 CDK12 NONO AKAP1 POLR2C FNDC3A EIF3D WDR37 EXOSC9 ELAVL1 TM9SF3 HBS1L GNAQ ANXA6 SMARCE1 ADD1 SUPT5H CYCS YWHAB AKAP12 EXOSC10 USP54 CABIN1 PELP1 PPP2R2A WDR1 DIDO1 ARPC4 ADAR SLC25A6 TMX3 MAP7D3 NDUFA9 EIF3CL GK UPF1 AHCTF1 ZNF93 EIF2S1 DYNC1I2 TRAF7 PRPH DNM2 RPS15A FAM120A CEBPZ JCAD PGLS GEMIN4 SORT1 CKAP4 ATP5F1A MTCL2 CFL2 EXOSC3 DHCR7 DHPS TRAF4 H2BC21 GDI1 GLUL BCKDHA RPL23A TMPO HYCC1 LYZ SPECC1 SRP54 STIP1 HADHA PTPN23 SHMT2 DAP3 ARHGEF1 KRT17 IKBKG EEF2 DYRK1A BLMH CYFIP2 PPIG GRSF1 SLC25A10 RPS6 DNAJA2 PTPN13 MOGS RPS12 HIRA GRTP1 EIF2B5 ATAD3B FAF2 APEH NME2 TOM1L2 CPNE3 CLTC TP53BP2 GNA13 RAB34 NDUFB11 MCM6 DDX20 THYN1 RAN ATP5MK DCD DHX36 RAB9A GNA11 FLNB ATP5F1E SKIC3 MYL6B AFDN CACNA2D1 TES ERP29 MCM4 PROCR EPC1 FHL1 EXOSC7 SNRPC H2AX ALKBH5 RPS23 DSC3 AP3M1 TAGLN2 CTBP1 LIG3 RTCB EPHX1 HSD17B4 GOLGB1 PHC2 SNAP23 PPL ARPC2 EDIL3 LIMA1 EIF4H ACTR3 MYH9 IPO7 UNC45A RPS14 NDUFS2 TMT1A RAP1A NCBP3 EEF1A1 SRP14 TRAP1 HSD17B10 SLC25A3 PPM1F PPIA GNG12 UBR4 PLS3 VAMP7 FLNC ARFGAP3 POF1B PRKAR1A PLEKHA5 TUBB3 KRT16 BTF3 ZMYM3 PDZD11 KANK1 PALLD NDUFA2 TPM3 YTHDF2 AQR TOP2A OTUD7B SLC25A19 MYO9B CENPV SCD TRA2A PKP3 SNRPD3 RPL28 SFPQ SRRM1 SEPTIN2 SMCHD1 NDUFV2 RIF1 PLD3 GPI H2AC21 NUP37 NAMPT DDX50 TBC1D4 ZCCHC8 RBMS1 RPL7 CPSF3 ALDOC TTF2 TRIM25 NOC2L CEP170B ZC3H11A PHGDH FAF1 SSH1 NUP155 GTF2I NUFIP2 NUMA1 ATP6V0D1 SH3BGRL2 RRP12 SF3B2 GPATCH1 G3BP2 RBM42 PHB2 C17orf75 CCT7 DDX21 GDI2 ASAH1 ATP1B3 UGGT1 NUP133 PPP1R9A ROCK2 HNRNPK RPL9 BCL7C SMARCA1 RAB5C LIMCH1 HS2ST1 TRIP13 SF1 HAL MYO5C PSMD8 U2SURP MTA1 ARL6IP5 HNRNPA2B1 KNTC1 SEH1L PPIL1 MTCL1 EFTUD2 TTC27 STK26 EXOC7 RBM25 EXOC8 CDK4 GRB2 MYEF2 LRPPRC TLN1 ATP6V0A1 SND1 ADRM1 ENTR1 STT3A CELF2 NRAS ACTBL2 WDR3 PRP4K DHX9 CEP55 PLEKHA7 TMTC3 PTMA CHAMP1 VAPA ADD3 CRKL HSP90AA1 RAB2B CNP HNRNPA3 AP1M1 SDHA TOMM20 RGPD3 TUBB4B NCCRP1 TOR1AIP1 GLRX3 DST SNRNP40 PPP3CB HNRNPM FDPS AKAP17A RPL35 VANGL1 ATM BCOR MPRIP HDAC2 NCAM1 GMPS CORO2A WDR26 TUBGCP2 GNAI3 SSH2 PKP4 GRAMD1A VDAC3 ARFGEF1 SVIL GNB2 KPNB1 COBL DSC1 RPRD1B PTPN14 OFD1 RPL36 SELENOH SCAMP2 ITIH3 EIF5B AAAS YY1 HEATR6 DENND2A USP7 NUP50 KDELR2 EIF4A1 HACL2 PAWR LMAN1 WDR18 CDC27 ALOX12B CALU PCNA MISP3 RTCA ERGIC1 SAR1A POLRMT DDX3X ZC3H15 PEX14 SON FN3KRP NDUFA10 IGF2BP1 ZWINT ATP5MG RPS15 RAB8A CNOT2 KIF13A HSPD1 RAB11A HSPA5 FYN EPB41L5 CAVIN1 ACTG1 FASN ABCF2 CNOT12 AIMP1 EMG1 CTNNB1 PPP3CA NAA10 ALDH18A1 H2BC18 PCBP1 MARK4 DNAJC7 FXR1 EXOC2 BRI3BP PRKAR2A CHTF18 DENND2B KDM3B DARS1 RANBP2 ATIC EPB41L2 LRWD1 TSPO ILKAP PDHB HNRNPA1 MRE11 RPS8 CD109 RPL13 ACAP2 GFPT1 LMNA PCMT1 RCN1 NKIRAS2 WAPL DDX23 PPP1CA RHOT1 CYC1 LSR UTP18 KPNA2 AASDHPPT ACIN1 ARPC3 SNRPD2 KIF2A RPL27A
Column: mmc1.xlsx-Run_2_-_raw-Ensembl_Gene_ID

Paper: PMC11284683 (part 2 of 4)
